Paper: PMC9205782
Source: Rummagene, which extracts columns of genes from supplementary tables. Genes are given as human symbols even where the study used another organism, and not in the table's order.

Column: 41594_2022_Article_774.nxml--protein
Caption: versus the difference in energy between the wild-type and mutant zippers are plotted (Fig. **1**)  List of pathogenic mutations in LARKS identified to increase the likelihood of steric-zipper formationFUSGATAD1hnRNPA1hnRNPA2KRT8PURATDP-43
Genes (5): FUS, GATAD1, KRT8, PURA, TARDBP
